Gene lists read by software from the paper's tables and supplementary files (Rummagene). Names were converted to human gene symbols, whatever the organism studied; row order is not kept.

Genes (45): ADGRV1 APC ASXL1 BCOR BCORL1 CBL CSF1R CSNK1A1 CUX1 DDX41 DDX54 DHX29 DNMT3A ETV6 EZH2 FLT3 GATA2 IDH1 IDH2 IRF4 JAK2 KDM6A KIT KRAS LUC7L2 MECOM NF1 NPM1 NRAS PHF6 PRPF8 PTPN11 RAD21 RUNX1 SETBP1 SF3B1 SMC3 SRSF2 STAG2 SUZ12 TET2 TP53 U2AF1 WT1 ZRSR2
Column: NIHMS806233-supplement-1.docx-0-Supplementary_Table_3_Genes_for_targeted_multi-amplicon_sequencing_panel_and_functionally_associated_categories
Caption: Review Board-approved protocols of participating institutions was obtained for sample collection from 137 patients (**Supplementary Tables 1, 2**)

Genes (16): ADGRV1 ASXL1 CBL DDX41 DNMT3A ETV6 JAK2 KIT NF1 NPM1 NRAS PHF6 RUNX1 SF3B1 TET2 ZRSR2
Column: NIHMS806233-supplement-1.docx-1-Supplementary_Table_9_Secondary_mutation_in_MDS_between_responder_and_non-responder_of_Lenalidomide
Caption: Review Board-approved protocols of participating institutions was obtained for sample collection from 137 patients (**Supplementary Tables 1, 2**)

Genes (29): ADGRV1 APC ASXL1 BCOR CSNK1A1 CUX1 DDX41 DDX54 DNMT3A ERBB4 ETV6 EZH2 GATA2 IRF4 JAK2 KRAS LUC7L2 MECOM NF1 PRPF8 RAD21 RUNX1 SF3B1 STAG2 TET2 TP53 U2AF1 WT1 ZRSR2
Column: NIHMS806233-supplement-1.docx-1-Supplementary_Table_9_Secondary_mutation_in_MDS_between_responder_and_non-responder_of_Lenalidomide_1
Caption: Review Board-approved protocols of participating institutions was obtained for sample collection from 137 patients (**Supplementary Tables 1, 2**)

Genes (16): ASXL1 ASXL3 CUX1 DNMT3A ETV6 LUC7L2 NRAS PHF6 PRPF8 RUNX1 SF3B1 STAG2 SUZ12 TET2 TP53 U2AF1
Column: NIHMS806233-supplement-1.docx-1-Supplementary_Table_9_Secondary_mutation_in_MDS_between_responder_and_non-responder_of_Lenalidomide_2
Caption: Review Board-approved protocols of participating institutions was obtained for sample collection from 137 patients (**Supplementary Tables 1, 2**)

Paper: PMC5143200
